Paper: PMC6935305
Gene lists read by software from the paper's tables and supplementary files (Rummagene). Names were converted to human gene symbols, whatever the organism studied; row order is not kept.

Column: ott-12-11393.nxml--Target_s
Caption: clinical practice. Some studies have focused specifically on the roles of miRNAs in MDR (**Table 4**)  miRNAs Involved in Multidrug Resistance (MDR) in Gastric CancerATG16 L1FADDRECKPIK3AP1ABCB1, ZNRD1ERBB2FBW7Not investigatedRhoEZNF139BCL2EZH2ANXA2FOXO1HMGA2P-gpCTNND1↑ATG12, HMGB2Lnc RNA MALAT1/miR-23b-3p/autophagyBADMeCP2DEDD
Genes (15): ANXA2, BAD, BCL2, CTNND1, DEDD, ERBB2, EZH2, FADD, FBXW7, FOXO1, HMGA2, PIK3AP1, RECK, RND3, ZKSCAN1
